Paper: PMC5103929
Source: Rummagene, which extracts columns of genes from supplementary tables. Genes are given as human symbols even where the study used another organism, and not in the table's order.

Column: ol-12-05-3250.nxml--Hub_gene
Caption: hub genes were mined with the top-five degrees of connectivity in the different modules (**Table I**)  Connectivity degree of hub genes in the top-five modulesMCM7TP53ORC1LORC4LCDC45LCOL1A1COL1A2MMP9FN1ITGB1PLK1XPO1CDC20BIRC5PAFAH1B1RRM2SLC27A5CYP39A1SQLELIPEBMP7INHBABMP4INHBBBAMBIUGDHALDH1A1FABP4MGLLPPAP2APLGMEP1AMEP1BC3NPYSHBGSPINK7MT1GMT2AMT1FCCRL1VCANCCL5CCL21CCL19CALM1CAV1SCP2EDNRBEDN3
Genes (49): INHBA, CDC45, EDNRB, FN1, UGDH, COL1A2, PLG, LIPE, CDC20, TP53, MCM7, BMP7, C3, SCP2, BIRC5, MGLL, MT2A, BMP4, CCL21, PLPP1, CAV1, FABP4, MMP9, MT1F, ORC4, CYP39A1, PLK1, ORC1, MEP1A, PAFAH1B1, SQLE, EDN3, SLC27A5, COL1A1, VCAN, NPY, BAMBI, CCL19, MEP1B, CALM1, SHBG, ALDH1A1, ITGB1, SPINK7, XPO1, RRM2, CCL5, MT1G, INHBB
